Source: Rummagene, which extracts columns of genes from supplementary tables. Genes are given as human symbols even where the study used another organism, and not in the table's order.

Genes (8): PPARGC1B PLB1 BCL2 HSPA12A BNC2 RAB11FIP2 EDAR EMX2
Column: 41598_2018_27145_MOESM3_ESM.xlsx-Worksheet_S9-Main_locus_gene_s; 41598_2018_27145_MOESM3_ESM.xlsx-Worksheet_S11-Main_locus_gene
Caption: coiled-coil domain-containing protein 2 (GCC2), or RAN binding protein 2 (RANBP2) genes (Supplementary Fig. **S11**)  Supplementary Worksheets S9-S14

Genes (20): TBX15 GCC2 HSPA12A PPARGC1B MSI2 PLB1 WARS2 SPMIP5 PPP1CB RAB11FIP2 BNC2 EMX2 RANBP2 ABCC11 SULT1C4 BCL2 LIMS1 CCDC138 AKAP1 LONP2
Column: 41598_2018_27145_MOESM3_ESM.xlsx-Worksheet_S9-eQTL_gene; 41598_2018_27145_MOESM3_ESM.xlsx-Worksheet_S11-Gene
Caption: coiled-coil domain-containing protein 2 (GCC2), or RAN binding protein 2 (RANBP2) genes (Supplementary Fig. **S11**)  Supplementary Worksheets S9-S14

Genes (8): SULT1C4 TBX15 WARS2 RANBP2 HSPA12A GCC2 PLB1 BCL2
Column: 41598_2018_27145_MOESM3_ESM.xlsx-Worksheet_S10-eQTL_gene
Caption: coiled-coil domain-containing protein 2 (GCC2), or RAN binding protein 2 (RANBP2) genes (Supplementary Fig. **S11**)  Supplementary Worksheets S9-S14

Genes (5): EMX2 PLB1 BCL2 EDAR HSPA12A
Column: 41598_2018_27145_MOESM3_ESM.xlsx-Worksheet_S12-Main_locus_gene
Caption: coiled-coil domain-containing protein 2 (GCC2), or RAN binding protein 2 (RANBP2) genes (Supplementary Fig. **S11**)  Supplementary Worksheets S9-S14

Genes (14): SULT1C4 PPP1CB TBX15 GCC2 LIMS1 LONP2 HSPA12A ABCC11 RANBP2 PLB1 EMX2 BCL2 SPMIP5 CCDC138
Column: 41598_2018_27145_MOESM3_ESM.xlsx-Worksheet_S12-Gene
Caption: coiled-coil domain-containing protein 2 (GCC2), or RAN binding protein 2 (RANBP2) genes (Supplementary Fig. **S11**)  Supplementary Worksheets S9-S14

Genes (7): EMX2 BCL2 EDAR PLB1 PPARGC1B BNC2 HSPA12A
Column: 41598_2018_27145_MOESM3_ESM.xlsx-Worksheet_S13-Main_locus_gene; 41598_2018_27145_MOESM3_ESM.xlsx-Worksheet_S14-Main_locus_gene
Caption: coiled-coil domain-containing protein 2 (GCC2), or RAN binding protein 2 (RANBP2) genes (Supplementary Fig. **S11**)  Supplementary Worksheets S9-S14

Genes (18): RANBP2 WARS2 SPMIP5 BNC2 BCL2 CCDC138 ABCC11 PPP1CB GCC2 LIMS1 SULT1C4 LONP2 HSPA12A AKAP1 PPARGC1B PLB1 TBX15 EMX2
Column: 41598_2018_27145_MOESM3_ESM.xlsx-Worksheet_S13-Gene
Caption: coiled-coil domain-containing protein 2 (GCC2), or RAN binding protein 2 (RANBP2) genes (Supplementary Fig. **S11**)  Supplementary Worksheets S9-S14

Genes (17): PPARGC1B BCL2 ABCC11 BNC2 PPP1CB TBX15 RANBP2 LIMS1 AKAP1 PLB1 GCC2 WARS2 CCDC138 SULT1C4 HSPA12A EMX2 LONP2
Column: 41598_2018_27145_MOESM3_ESM.xlsx-Worksheet_S14-Gene
Caption: coiled-coil domain-containing protein 2 (GCC2), or RAN binding protein 2 (RANBP2) genes (Supplementary Fig. **S11**)  Supplementary Worksheets S9-S14

Genes (6): RANBP2 LIMS1 SULT1C4 CCDC138 GCC2 EDAR
Column: 41598_2018_27145_MOESM2_ESM.xlsx-Worksheet_S5-Genes_within; 41598_2018_27145_MOESM2_ESM.xlsx-Worksheet_S6-Genes_within
Caption: Top association signals were labeled with up to two annotated genes from Supplementary Worksheet **S1**  Supplementary Worksheets S1-S8

Genes (7): CCDC138 SULT1C2 GCC2 SULT1C4 RANBP2 EDAR LIMS1
Column: 41598_2018_27145_MOESM2_ESM.xlsx-Worksheet_S5-Genes_SNP_downstream; 41598_2018_27145_MOESM2_ESM.xlsx-Worksheet_S6-Genes_SNP_downstream
Caption: Top association signals were labeled with up to two annotated genes from Supplementary Worksheet **S1**  Supplementary Worksheets S1-S8

Genes (9): WARS2 BCL2 TBX15 SULT1C4 EDAR GCC2 CCDC138 RANBP2 LIMS1
Column: 41598_2018_27145_MOESM2_ESM.xlsx-Worksheet_S7-Genes_within
Caption: Top association signals were labeled with up to two annotated genes from Supplementary Worksheet **S1**  Supplementary Worksheets S1-S8

Genes (5): PPP1CB SPDYA ABCC11 PLB1 LONP2
Column: 41598_2018_27145_MOESM2_ESM.xlsx-Worksheet_S8-Genes_within
Caption: Top association signals were labeled with up to two annotated genes from Supplementary Worksheet **S1**  Supplementary Worksheets S1-S8

Genes (8): ZNF608 EDAR SLC39A12 ALX4 MC1R CIROZ BNC2 IRF4
Column: 41598_2018_Article_27145.nxml--Gene
Caption: freckles/facial pigmented spots association signals identified in two GWAS studies using Northern European ancestry samples11,1**2**  Known skin-related phenotype associations with FDR < 0.1 in current studyIRF4BNC2MC1REDARC1orf127SOX2–ATP11BZNF608SLC39A12DKK1–MBL2ALX4

Paper: PMC5997657
